Source: Rummagene, which extracts columns of genes from supplementary tables. Genes are given as human symbols even where the study used another organism, and not in the table's order.

Genes (657): ABCB8, ABHD18, ACOT7, ACSF3, ACTB, ACTR2, ACTR3, ADO, AHR, AIDA, AKIP1, ALAS1, ALDOA, ALKBH7, ANKS1A, ANP32A, ANPEP, AP2A1, APEX1, APLP2, APOBEC3G, APPL1, APRT, AQP11, ARF3, ARF5, ARHGDIA, ARL1, ARMC8, ARRB1, ASNS, ATP23, ATP5F1B, ATP5F1E, ATP5IF1, ATP5MC2, ATP5ME, ATP5MF, ATP5MG, ATP5MJ, ATP5MK, ATP5PB, ATP5PO, ATP6V0C, ATP6V0E1, ATP6V0E2, ATP6V1B1, ATP6V1D, ATPAF1, AURKAIP1, AURKB, BEX3, BIK, BLOC1S2, BLOC1S4, BNIP3, BRK1, BTF3, BTF3L4, C1orf198, C1orf52, C5orf15, CAB39, CANT1, CASP3, CCAR1, CCDC107, CCDC120, CCDC34, CCNC, CCNE1, CCT7, CD164, CD320, CD53, CD63, CDC26, CDIPT, CDKN2AIP, CDV3, CENPU, CEP68, CEPT1, CHD1, CHFR, CHIC2, CHMP2B, CHMP5, CHTOP, CISD2, CKB, CLDN12, CLDN6, CLIC1, CLINT1, CNTD1, COIL, COL4A2, COL9A2, COMT, COMTD1, COPB2, COPRS, COPS2, CORO1B, COX10, COX17, COX19, COX20, COX6A1, COX6C, COX7A2, CPSF4, CRKL, CSNK2B, CSTF1, CTBP2, CTDNEP1, CTSD, CUL3, CUL4B, CYB5B, CYFIP1, CYSTM1, DAXX, DCAF6, DCTN6, DCXR, DDB1, DDRGK1, DDX52, DDX54, DECR1, DECR2, DGUOK, DKC1, DLG1, DLX4, DMXL2, DNAJB11, DNAJC4, DNAL4, DNMT3A, DPH3, DPM3, DPP7, DPPA3, DRAM2, DUSP11, DUT, DVL1, DYNLRB1, DYNLRB2, EEF1A1, EEF1AKMT1, EEF1B2, EEF2, EEIG1, EGFL7, EHMT1, EIF3B, EIF3E, EIF3F, EIF4A1, EIF4A2, EIF4G2, ELF2, ELOVL5, EMC3, EMP2, ENSA, EQTN, ERBB3, ETFDH, F2RL1, FAABTP, FAAP100, FAM114A2, FASTKD2, FAU, FBXW5, FGD6, FGF12, FIRRM, FKBP1A, FKBP3, FLCN, FLYWCH2, FOSL2, FOXH1, FPGS, FRMD6, FTH1, FUCA1, FYRD1, G3BP2, GABARAPL1, GALNT11, GATA3, GATAD1, GCHFR, GCN1, GHITM, GLUL, GMPPB, GMPR2, GNL2, GOLIM4, GOSR2, GPAT4, GRAMD1A, GRK6, GSPT1, GSTP1, GTF2H5, GTF3C6, GTPBP8, H2AZ2, H4C3, HADHB, HAT1, HEBP1, HIGD1A, HINT1, HIRIP3, HMG20A, HMGB1, HMGN1, HMMR, HNRNPA2B1, HNRNPC, HNRNPR, HROB, HSBP1, HSPA1A, HSPE1, HUNK, IAPP, IARS1, IER3IP1, IL10RB, IMP3, INIP, INO80C, INTS8, IRF2BPL, ISCA2, ITGB1, ITGB7, ITPA, IVNS1ABP, JTB, KATNBL1, KCTD21, KDM2A, KDM5B, KHDC1, KHDC1L, KIF11, KIF15, KLF5, KLHL15, KMT5C, KPNA1, KRAS, KRR1, KRT18, KRT19, KRT8, KTI12, KTN1, L1TD1, LAMC1, LAMTOR4, LARP4B, LBR, LDHB, LETMD1, LIMS1, LLPH, LMAN2L, LRPAP1, LSM5, LSM6, LY6E, LYPLA1, M6PR, MAP3K1, MAPK8IP3, MAPKAP1, MAPKAPK2, MARK4, MED13, MED16, MED21, METTL26, MGAT2, MKNK2, MLX, MMADHC, MPHOSPH10, MPST, MPV17L2, MRM3, MRPL12, MRPL13, MRPL17, MRPL24, MRPL35, MRPL38, MRPL39, MRPL4, MRPL47, MRPL48, MRPS14, MRPS15, MRPS17, MRPS2, MRPS21, MRPS34, MTPAP, MUTYH, MYCBP2, MYH9, NAA20, NAA50, NAA60, NCBP1, NCKAP1, NCOA3, NCOA6, NCOR1, NDST2, NDUFA10, NDUFA11, NDUFA3, NDUFB2, NDUFB6, NDUFS5, NDUFS7, NDUFV3, NECAP2, NELFB, NFYB, NICN1, NIT2, NKAIN4, NMT2, NOC2L, NOCT, NUFIP1, NUP160, NUS1, OFD1, OGA, OPRK1, ORC3, OSER1, OST4, P4HB, PABPC1, PABPC3, PABPC4, PAFAH1B3, PAGE2, PAGE2B, PAK2, PALM2AKAP2, PAN2, PAPOLG, PARP2, PAXIP1, PCNP, PCYT2, PDCD2L, PDXK, PDXP, PERP, PFDN2, PFDN5, PFN1, PHACTR2, PHACTR4, PI4K2A, PIBF1, PICALM, PICK1, PIGF, PIK3CB, PKM, PLD2, PLPP2, POC1A, POLD2, POLE3, POLR2A, POLR2B, POLR2F, POLR2K, POLR3C, POLR3D, PPIH, PPP1CC, PPP1R15A, PPP1R8, PPP2R5C, PPP4R3A, PPP6R1, PRAF2, PRKDC, PRMT2IP, PRPF8, PRRC2C, PRSS8, PSMA1, PSMD1, PSMD2, PSMD9, PSME1, PSME4, PTCD1, PTCD2, PTPA, PTPN12, PTPN9, QPCTL, RAB5IF, RABGGTA, RACK1, RAD51, RALGAPB, RBM26, RBM42, RBM5, RDH13, RDX, REEP3, REEP6, RETREG2, RHBDD2, RHPN2, RIDA, RLIM, RMND1, RNASEK, RNF114, RNF126, RNF138, RNF31, RNF5, RNPS1, RP9, RPA3, RPL11, RPL12, RPL13, RPL13A, RPL14, RPL15, RPL17, RPL21, RPL22, RPL23, RPL23A, RPL24, RPL26, RPL27, RPL27A, RPL30, RPL31, RPL32, RPL35, RPL35A, RPL36AL, RPL37A, RPL41, RPL6, RPL7, RPL7A, RPLP1, RPLP2, RPP30, RPS11, RPS12, RPS13, RPS15A, RPS16, RPS17, RPS18, RPS19, RPS20, RPS23, RPS24, RPS25, RPS26, RPS27, RPS27A, RPS27L, RPS28, RPS29, RPS3A, RPS6KB1, RPS7, RPS8, RPSA, RPUSD3, RRAS2, RRM1, S100A16, S1PR2, SACM1L, SAP130, SARNP, SCO2, SDCBP, SEC23B, SEC62, SERINC1, SERPINH1, SET, SH3BGRL2, SH3GLB1, SHC1, SIKE1, SIVA1, SKP1, SLC12A3, SLC19A1, SLC25A32, SLC25A39, SLC25A44, SLC25A6, SLC27A5, SLC2A1, SLC34A2, SLC35A4, SLC41A3, SLC48A1, SLC75A1, SLIRP, SMC2, SMCO1, SMG1, SMIM7, SNRPA1, SNRPD2, SNRPF, SNRPG, SNUPN, SNX18, SOAT1, SOCS1, SOX2, SPPL2B, SRRM2, SRSF3, SSBP1, ST14, STAG1, STAU2, STK3, STMN1, STMP1, SULF2, SUMO1, SURF2, SYCE1, TADA3, TARDBP, TAX1BP3, TBC1D1, TEX261, TFIP11, TGS1, THAP1, TIGAR, TIPE1, TM9SF3, TMA7, TMED3, TMED7, TMEM126A, TMEM147, TMEM216, TMEM219, TMEM256, TMEM258, TMEM37, TMEM39A, TMEM54, TMPO, TNFRSF12A, TNKS, TNRC6C, TOMM5, TOMM7, TOMM70, TOP3A, TOPBP1, TPM3, TPRKB, TRAFD1, TRAPPC13, TRIM24, TRMT5, TSEN15, TSPAN15, TSPAN17, TTC39B, TTYH1, TXLNA, TXNDC17, TXNDC9, U2SURP, UBA52, UBAP1, UBAP2L, UBE2D2, UBE2T, UBE4A, UBL5, UFC1, UFM1, UQCC5, UQCRC1, UQCRQ, USP22, USP8, VCL, VPS11, VPS26A, VPS28, WAPL, WDR13, WDR5, WTAP, WWC3, XPO6, XRCC5, YIPF3, YKT6, YME1L1, ZDHHC4, ZFAND5, ZGPAT, ZMPSTE24, ZNF148, ZNF195, ZNF207, ZNF280A, ZNF526, ZNF544, ZNF559, ZNF57, ZNF85, ZUP1, ZWILCH
Column: supp_gr.233437.117_Supplemental_Table_S7.xlsx-Sheet1-Supplemental_Table_S7_Differentially_expressed_genes_between_ICM_and_TE_in_batch_1_samples
Caption: Supplemental Material

Genes (1442): AADAT, AASS, ABCA13, ABCA5, ABCD1, ABCG1, ABHD12, ABHD14B, ABHD8, ABL1, ACADVL, ACAP1, ACAT2, ACBD4, ACD, ACER1, ACER2, ACHE, ACOT4, ACOT6, ACOT8, ACSL6, ACSM3, ACSS1, ACTL8, ACTRT3, ACVR1, ACVRL1, ACY1, ADA2, ADAD1, ADAM18, ADAM19, ADAM33, ADAM9, ADAMTS10, ADAMTS18, ADAMTSL4, ADCK2, ADCY4, ADCY5, ADD1, ADGRG7, ADGRL2, ADI1, ADM, ADORA3, ADTRP, AEBP1, AEBP2, AFAP1, AFAP1L2, AGFG2, AGPAT2, AIG1, AK7, AKR1B10, AKT1, ALDH3B2, ALG2, ALOX12B, ALOX15, ALOX5AP, ALYREF, AMER3, AMHR2, AMOT, ANKRD13A, ANKRD2, ANKRD45, ANOS1, ANP32B, APBB1, APBB1IP, APEX2, APOBEC1, APOBEC3H, APOBR, APOO, APPL1, AQP10, AQP3, ARGFX, ARHGAP18, ARHGAP4, ARHGEF37, ARHGEF40, ARL3, ARL4D, ARMCX3, ARPC1B, ARPC5L, ARRB2, ARRDC4, ARSL, ASAP2, ASB2, ASB8, ASB9, ASS1, ATF5, ATG2A, ATG3, ATP1A1, ATP1B1, ATP2C2, ATP6AP1, ATP6V0A4, ATP6V0C, ATP6V0D2, ATP6V1B1, ATP6V1D, ATP7A, ATXN1, B3GNT5, B3GNT9, BAIAP2L2, BAK1, BASP1, BATF2, BCAP29, BCAP31, BCL11A, BCL2L15, BCORL1, BEND4, BIN1, BIRC7, BLVRB, BMF, BNC2, BSCL2, BSDC1, BSPRY, BTBD10, BTBD17, BTG2, BTG3, BTRC, BUD31, C16orf46, C16orf54, C18orf32, C19orf81, C1QTNF6, C1QTNF9, C1orf116, C1orf21, C1orf226, C20orf96, C2CD4B, C2orf72, C4A, C5orf63, CA14, CA2, CADM1, CAMKV, CAPN9, CASP14, CASQ1, CASZ1, CAVIN2, CAVIN3, CBX2, CBY3, CCDC117, CCDC126, CCDC136, CCDC167, CCDC27, CCDC28B, CCDC34, CCDC83, CCL20, CCM2, CCN1, CCNA1, CCNDBP1, CCR8, CCSAP, CCSER2, CD109, CD164L2, CD19, CD200, CD24, CD300LB, CD55, CD81, CDC14B, CDC42EP4, CDC42SE1, CDK16, CDX2, CEACAM6, CEACAM7, CEND1, CENPM, CERKL, CERS4, CERS5, CETN1, CFAP221, CFP, CHD3, CHD7, CHGA, CHPF, CHRDL1, CHRM5, CHST14, CHUK, CIAO2B, CIB1, CISH, CKB, CKMT1B, CLCA4, CLCN5, CLDN3, CLDN4, CLHC1, CLPX, CLSTN3, CLUH, CMBL, CMTM7, CNGB3, CNIH3, CNPY1, CNPY4, CNRIP1, CNTFR, CNTNAP2, CNTRL, COBLL1, COL11A2, COL1A1, COL1A2, COL27A1, COL4A1, COL4A6, COLEC11, COMMD1, COQ8A, COQ9, COX7B, COX7B2, COX7C, CPE, CPEB4, CPNE2, CPNE9, CRABP2, CRELD2, CRIP2, CRIPTO, CRISPLD1, CRMP1, CROCC, CROT, CRTAP, CRYBA2, CRYBA4, CSF1R, CSF3R, CSNK1E, CSRP1, CTH, CTSB, CTSH, CTSO, CTSV, CTSW, CUEDC1, CUL4B, CXXC5, CXorf49, CYB561, CYFIP2, CYP2S1, CYP39A1, CYP4F22, CYP51A1, CYSTM1, DAAM2, DAPK1, DAPP1, DBI, DBNDD2, DCAF10, DCAF4L1, DCAF5, DCAF8L1, DCLK1, DDIT4, DDX19B, DDX25, DDX3X, DEGS1, DENND4C, DENND5B, DEPP1, DEPTOR, DES, DGAT2, DGUOK, DHCR24, DHRS2, DIPK1B, DLD, DLG3, DLGAP4, DLGAP5, DLK2, DLL3, DLX5, DMKN, DMXL1, DNAAF4, DNAJB4, DNAJC18, DNAJC5G, DNASE1L1, DNMT3A, DNMT3B, DOCK9, DOK2, DPEP1, DPP4, DPRX, DRAM1, DRAM2, DRAXIN, DSE, DSG1, DTX3, DTX3L, DUOX1, DUSP1, DUSP2, DUSP3, DUSP5, DUSP6, DUSP9, DUXA, DYNC1I1, DYNLL2, DYNLT1, EBP, ECHDC3, ECI1, ECT2L, EDA2R, EFHB, EFHC1, EFHC2, EFNA3, EFNB2, EFNB3, EFS, EGFL7, EGFL8, EGLN1, EGLN3, EGR1, EGR2, EHBP1L1, EIF2B1, EIF2B2, EIF2S3, EIF5A, ELAVL1, ELAVL2, ELF4, ELL3, ELMO1, ELOVL3, EMC6, EMC7, EMC9, EMD, EMP2, ENHO, ENPP1, ENPP2, EOMES, EPB41L3, EPHB3, EPHB4, EQTN, ERG28, ERP27, ESR1, ESRRB, ESRRG, ESYT3, ETNPPL, ETV2, EVA1B, EVX1, EXD1, EXOC6, EXOSC10, EZH1, F12, F2RL2, F3, FAAH, FAAH2, FABP3, FADS2, FAH, FAM124A, FAM131B, FAM133A, FAM149A, FAM161B, FAM162B, FAM174C, FAM178B, FAM187B, FAM241B, FAM3B, FAM50A, FAM89B, FASTKD3, FBLIM1, FBLN1, FBN3, FBRS, FBXL8, FBXO32, FDFT1, FDPS, FERMT1, FERMT3, FEZ1, FFAR4, FGD1, FGF1, FGF13, FGF18, FGF19, FGFR2, FILIP1, FIS1, FKBP14, FKBP2, FKBP6, FKBP8, FLRT2, FMN2, FMR1, FN1, FNDC5, FOLR1, FOS, FOSL2, FOXP3, FRAT2, FRMD4A, FRMD6, FRYL, FST, FTH1, FUNDC1, FUT1, FUT4, FUT5, FUT6, FXN, FXYD5, FXYD6, FYB1, FZD7, GABARAPL1, GABARAPL2, GABBR1, GABRB3, GABRQ, GAD1, GADD45A, GADD45G, GALNT11, GALNTL5, GAN, GATA2, GATA3, GCM1, GCNT2, GCNT3, GDF10, GDF3, GDF9, GDPD2, GFOD1, GGN, GINS4, GLA, GLI2, GLRA2, GLT8D2, GLTP, GMNN, GNB5, GNG11, GNG2, GNG3, GOLPH3, GOSR2, GPBAR1, GPD2, GPER1, GPR142, GPR155, GPR157, GPR19, GPR37, GPRIN2, GPRIN3, GPT2, GPX1, GRAMD1A, GREM2, GRIA1, GRINA, GRPR, GSC, GSDMD, GSKIP, GSTK1, GSTO1, GTF2H5, GUCY1B1, H1-1, H1-3, H1-4, H1-5, H2AB3, H2AC12, H2AC13, H2AC20, H2BW1, H3C13, H3C7, H4C5, H4C6, HACD1, HACD4, HAND1, HAS2, HAVCR2, HBEGF, HBZ, HCCS, HCLS1, HCST, HDC, HDDC2, HDGFL3, HDHD3, HEG1, HERC3, HES1, HHAT, HHEX, HIC2, HID1, HINT1, HINT2, HIP1, HMGB1, HMGCS1, HMOX2, HNF4A, HNRNPAB, HOMEZ, HORMAD1, HOXB1, HOXB2, HOXC10, HOXC9, HPD, HPN, HSD17B10, HSF2BP, HSPA4L, HTR1B, HTR3A, HYCC2, HYKK, HYPK, IAPP, ID3, ID4, IDI1, IFI30, IFITM2, IFITM5, IFT56, IGBP1, IGFBP2, IGFBP3, IGFBP4, IGHMBP2, IL1R2, IL1RAP, IL27RA, IL34, IL6R, IL6ST, IMMP2L, IMPDH1, IMPDH2, INSIG1, IQGAP2, IRF1, IRF6, IRGQ, ISCU, ITGAM, ITGB1BP2, ITGB7, ITM2C, ITPRIP, JAGN1, JAKMIP3, JPH4, KAZN, KCNC4, KCNE3, KCNH1, KCNIP3, KCNJ8, KCNK6, KCNN4, KCNT2, KCTD8, KDM5C, KHDC1L, KHDC3L, KIAA0319, KIAA0513, KIF17, KIF6, KIF7, KITLG, KLF3, KLF4, KLF6, KLF8, KLHL14, KLHL15, KLHL29, KLHL30, KLK13, KLK2, KLRG2, KRABD4, KRT19, KRT20, KRT7, KRT78, LAD1, LAGE3, LAMA1, LAMA3, LAMA4, LAMB1, LAMB2, LAMC1, LAMC2, LAMP2, LAMTOR5, LANCL3, LARGE2, LCP1, LDB2, LDHA, LDHC, LDLR, LDLRAP1, LEFTY1, LEP, LETM1, LGALS1, LGR5, LIM2, LIMCH1, LIN28B, LIPH, LPAR1, LPIN3, LRAT, LRP1, LRP10, LRRC2, LRRC24, LRRC25, LRRC3, LRRC41, LRRC46, LRRC56, LRRC61, LRRC8B, LRRK1, LRRN1, LTBR, LUC7L2, LURAP1L, LVRN, LY6G6C, LYST, LYZ, LZTS1, M1AP, MAGED2, MAK, MAMLD1, MANF, MAOA, MAP1A, MAP1LC3B, MAP1LC3B2, MAP2, MAP2K2, MAP3K19, MAP3K8, MAPK11, MAPRE3, MARCKS, MARVELD3, MASP2, MAX, MB, MBLAC1, MBNL3, MBOAT2, MCHR1, MCOLN3, MCRIP2, MCTS1, MDFI, MDH2, MED12, MED7, MFAP2, MGAT5B, MICAL2, MICOS13, MIXL1, MMP14, MMP15, MMP25, MMP9, MOGAT2, MPC1, MPEG1, MPO, MPST, MPV17L, MRPL10, MRPL36, MRPL57, MRPS11, MRPS25, MSH5, MSN, MT1A, MT1B, MT1G, MT1M, MT1X, MT2A, MTARC2, MTG2, MTHFS, MTUS2, MVB12B, MVD, MYF5, MYLIP, MYO1B, MYO6, MYORG, MYOZ3, MYRIP, N4BP2, NAA10, NAALAD2, NAB2, NABP1, NAGA, NANS, NAPRT, NCAM1, NCAM2, NDRG2, NDRG4, NDUFA11, NDUFB11, NDUFB2, NDUFC1, NEDD4, NEFL, NEFM, NELL1, NES, NEURL1B, NFASC, NFATC4, NFE2L3, NFIB, NFXL1, NGB, NGDN, NGEF, NGFR, NHSL3, NIPAL1, NIPSNAP2, NIT2, NLRP7, NME3, NMNAT2, NMRAL1, NNAT, NOL4L, NOL7, NOTCH1, NOTCH3, NOXA1, NPC2, NPY, NQO2, NR1D2, NRBF2, NREP, NRN1, NSD2, NSDHL, NTF3, NTN4, NUB1, NUDT16, NUDT18, NUP210, NUP62CL, NUPR1, NXPE3, NXPH3, ODAD3, ODF4, OGT, OLFML1, OPCML, OPHN1, OR2H2, OSBPL10, OSBPL7, OSCP1, OSGIN1, OSMR, OSR2, OTOA, OTX2, P3H3, PABIR2, PABIR3, PACS2, PACSIN1, PACSIN3, PAGE2, PAGE2B, PALD1, PALM2AKAP2, PANK3, PAPOLG, PAQR6, PARP9, PATJ, PATZ1, PBX3, PCBP1, PCBP4, PCDH1, PCDHB2, PCK2, PCP4L1, PCSK1, PCTP, PCYT2, PDCD2L, PDCD4, PDCL3, PDE1C, PDE4B, PDGFRA, PDHA1, PDLIM3, PDP2, PDPN, PDZD11, PDZD4, PELI3, PEX11A, PEX3, PFKFB2, PGAP1, PGF, PGGHG, PGM1, PHACTR3, PHC1, PHC2, PHF11, PHF19, PHLDB3, PHOSPHO1, PHYH, PI16, PI3, PIANP, PIERCE2, PIGC, PIP4P2, PIP5KL1, PIR, PITPNM1, PJA1, PKD1L2, PKD2, PKP2, PLA2G10, PLAC8, PLB1, PLCB1, PLCE1, PLEK2, PLEKHH1, PLEKHM3, PLEKHN1, PLLP, PLP1, PLPP1, PMEPA1, PMFBP1, PNCK, PNKD, PNMA5, POM121C, POMC, POPDC1, POU6F1, PPFIBP1, PPFIBP2, PPIB, PPIH, PPP1R1B, PPP1R3C, PPT2, PQBP1, PRAME, PRAMEF10, PRAMEF19, PRCD, PRCP, PRDX4, PRELID3B, PRG2, PRG3, PRICKLE2, PRICKLE3, PRKCZ, PRKD1, PRKN, PRKX, PRMT2IP, PRNP, PRPS1, PRR15, PRR15L, PRR19, PRRG3, PRRT1, PRX, PRXL2A, PSAP, PSD2, PSEN2, PSIP1, PSMB2, PSMB9, PSMD10, PSMG4, PSPC1, PTGFRN, PTHLH, PTMS, PTP4A1, PTPN14, PTPN5, PTPRG, PTPRH, PTPRN2, PTPRR, PTPRZ1, PYCR1, QSER1, R3HDM4, R3HDML, RAB30, RAB34, RAB43, RAB6B, RABEP1, RAD52, RAI1, RAP1A, RAP2B, RAPGEF5, RARG, RBBP7, RBFOX3, RBM24, RBM41, RBM44, RBMX2, RBP4, RCAN2, RDH10, RDH13, RDX, REC8, REEP6, REPS2, RERG, RETSAT, RFESD, RFK, RFLNB, RGCC, RGL1, RGL3, RGMA, RGS7, RHBDD2, RHCE, RHOB, RHOC, RHOV, RHPN2, RILP, RIMS4, RIOX1, RIPK2, RIPOR1, RNASEH2C, RNASEK, RNASET2, RND1, RND3, RNF135, RNF175, RNF181, ROR1, ROR2, RP1, RPGR, RPL10, RPS27L, RPS6KA3, RRM1, RSAD2, RTBDN, RTL6, RTL8C, RUNX1T1, S100A1, S100A14, S1PR5, SALL2, SAMD12, SAMD14, SAMD3, SAPCD2, SASH1, SAXO1, SCAND1, SCARB1, SCD, SCG3, SCML1, SCN5A, SCNN1G, SCRN1, SCRN3, SDC1, SDF2L1, SEC11A, SEC11C, SEC61G, SELENOK, SEMA4A, SEMA4D, SEMA5B, SEMA6A, SEPTIN6, SERAC1, SERGEF, SERINC4, SERPINC1, SERPING1, SERPINH1, SESN2, SESN3, SF3B5, SFRP2, SH3BGRL3, SHFL, SHISA2, SHMT1, SHTN1, SIKE1, SIRPA, SIT1, SIX4, SKIC8, SLC12A3, SLC14A2, SLC15A2, SLC19A3, SLC1A3, SLC1A5, SLC20A1, SLC22A23, SLC22A5, SLC25A1, SLC25A14, SLC25A20, SLC25A31, SLC25A5, SLC26A4, SLC27A5, SLC2A3, SLC30A2, SLC30A3, SLC35E4, SLC35F5, SLC36A1, SLC38A8, SLC39A6, SLC39A8, SLC41A2, SLC45A3, SLC4A7, SLC5A8, SLC6A14, SLC6A3, SLC7A1, SLC7A2, SLC7A4, SLC9A4, SLC9A9, SLC9B2, SLCO2B1, SLCO4C1, SMAD1, SMCHD1, SMO, SMOX, SMPD3, SMTN, SNCB, SNRNP25, SNRNP70, SNTA1, SNX12, SOAT1, SOHLH2, SORBS1, SOX11, SP8, SPARC, SPATA13, SPATS2L, SPCS3, SPECC1, SPEG, SPIC, SPMIP9, SPON2, SPP1, SPRED3, SPRY2, SPRY3, SPTSSA, SRGAP3, SRM, SRPK2, SRPX, SSB, SSBP2, SSBP4, SSR4, ST3GAL5, ST3GAL6, ST8SIA3, STARD5, STARD7, STAT3, STC2, STEAP3, STEAP4, STK16, STK32B, STOML3, STRA6, STUB1, STX7, STXBP5, STXBP5L, SULT1A1, SUOX, SUZ12, SYCP2, SYDE1, SYF2, SYNDIG1L, SYNE3, SYT7, SYTL3, TAF10, TAFA4, TAP1, TAP2, TAX1BP3, TBATA, TBC1D30, TBC1D8B, TBKBP1, TBL2, TBP, TBX18, TBX20, TBX3, TBXA2R, TBXT, TCAP, TCEA2, TCEAL2, TCF4, TCP11L2, TCTN1, TDRD10, TDRD9, TEKT5, TENM3, TEP1, TERF1, TERT, TESC, TESMIN, TET2, TFCP2L1, TFRC, TGFB1I1, TGFB3, THAP10, THBS2, THBS3, THBS4, THEMIS2, THSD4, TICAM1, TIGAR, TIGD6, TIMM17A, TIMM17B, TIMM8A, TIMP1, TIMP4, TIPE3, TJP2, TKTL1, TLCD4, TM4SF5, TMBIM1, TMBIM4, TMC2, TMC5, TMCC2, TMCO4, TMEM132A, TMEM154, TMEM167B, TMEM176B, TMEM18, TMEM200B, TMEM208, TMEM229B, TMEM266, TMEM45B, TMEM59L, TMEM60, TMEM92, TMEM98, TNFRSF17, TNFRSF25, TNFSF12, TNFSF4, TNK1, TNNC1, TNNT2, TNXB, TOB1, TOMM5, TOP1MT, TP53I3, TPPP, TPRG1, TRABD2B, TRANK1, TRAPPC14, TRAPPC3, TRDN, TRIB1, TRIB2, TRIB3, TRIM38, TRIM50, TRIM54, TRIM56, TRIM63, TRIP12, TRIP6, TRO, TRPM3, TRPV5, TRPV6, TSPAN2, TSPAN33, TSPAN4, TSPYL6, TST, TTC36, TUB, TUBB3, TUBB4A, TUFT1, TXNL4B, TYRO3, UAP1, UBA1, UBB, UBD, UBE2J1, UBE2L6, UCHL1, UCK2, UCP2, UNC5B, UNC93A, UNC93B1, UPB1, UPF3B, UQCC5, UQCR10, UQCRH, UQCRHL, USE1, USP11, USP3, USP9X, UTF1, UTP14A, UTP6, UXT, VAMP8, VANGL2, VASN, VCAN, VCL, VEPH1, VIP, VLDLR, VMA21, VPS11, VSTM4, WARS1, WASF3, WDFY2, WDFY3, WDR44, WDR45, WDR47, WFDC2, WIPI1, WNT5A, WNT5B, WNT8B, XAGE3, YAF2, YPEL2, YPEL5, YRDC, YWHAH, ZBTB26, ZC3H12B, ZC3H6, ZCCHC3, ZFAND2A, ZHX1, ZIC2, ZIC3, ZMAT5, ZMYND10, ZNF157, ZNF266, ZNF280A, ZNF343, ZNF395, ZNF462, ZNF467, ZNF503, ZNF511, ZNF541, ZNF57, ZNF572, ZNF592, ZNF608, ZNF622, ZNF674, ZNF699, ZNF703, ZNF773, ZNF780A, ZNF836, ZNRF1, ZSCAN10
Column: supp_gr.233437.117_Supplemental_Table_S13.xlsx-Table_S13-Unnamed_1
Caption: Supplemental Material

Genes (931): AARS1, ABCA7, ABCB6, ABCF2, ABHD12, ABHD16A, ACACA, ACACB, ACADVL, ACOT7, ACTMAP, ACTR10, ACTR1A, ADAM8, ADAMTSL2, ADAT3, ADCK1, ADD1, ADI1, ADM, AGPAT5, AHCY, AIP, AK1, AKIP1, AKIRIN2, AKR1B10, ALG12, ALKBH1, ALKBH4, ALKBH5, AMD1, AMT, ANAPC1, ANKDD1B, ANKH, ANKRA2, ANKRD11, ANKRD35, ANKS1A, ANP32E, ANXA5, AP2A2, AP2M1, AP3D1, APOBR, APRT, ARF3, ARHGAP35, ARID1A, ARL4C, ARL4D, ASAH1, ASCL1, ASNSD1, ASTL, ATG12, ATG14, ATG2B, ATG4B, ATOSB, ATP5MC1, ATP5MC2, ATP5PO, ATP6V0B, ATP6V0C, ATP6V0D2, ATP6V0E2, ATP6V1B2, ATP6V1E1, ATP8B2, ATPAF2, ATRIP, AUP1, AURKC, B4GALT2, BACC1, BAIAP2L2, BANF1, BARD1, BASP1, BAZ1A, BCAR1, BCAT1, BCL2L12, BCL7B, BIK, BIN3, BIRC5, BLOC1S2, BLVRB, BOK, BRAP, BRF2, BSCL2, BSG, BTF3L4, BTG1, BTG3, BUB3, C16orf95, C1orf50, C1orf52, C2orf68, C6orf136, C8orf33, C8orf82, CALR, CAMKV, CANT1, CAPZA1, CARMIL1, CASC3, CASP6, CASP9, CBLC, CBY1, CCDC112, CCDC127, CCDC32, CCDC59, CCNA1, CCNA2, CCNE1, CCNG1, CD1D, CD2BP2, CD55, CDC25B, CDH1, CDK3, CDK5, CDK5RAP1, CDK9, CDPF1, CDV3, CELF1, CEP68, CERS4, CERS5, CFAP20, CFAP45, CFL1, CHAC1, CHCHD1, CHGA, CHLSN, CHMP2A, CHORDC1, CHP1, CHST8, CIAO2A, CIC, CKB, CKM, CKMT1B, CLDN15, CLDN3, CLDN4, CLPTM1L, CLUH, CMC2, CMTM7, CNN3, CNTROB, COA5, COMTD1, COQ9, COX6A1, COX6B1, COXFA4, CPN2, CRACR2B, CRAT, CRELD2, CRHBP, CRIP1, CRYBG2, CS, CSF1R, CSNK1E, CSRNP1, CSRP1, CSTF1, CTAG1A, CTDSP1, CTNNBL1, CTPS1, CTSA, CTTN, CUL7, CUTA, CXADR, CXorf49, CYB561D2, CYB5R3, DALRD3, DAZAP2, DBI, DCAF11, DCAKD, DCP1B, DCTN3, DCTN5, DCXR, DDRGK1, DDX5, DEAF1, DEGS2, DFFA, DFFB, DGUOK, DHCR24, DHFR, DHX16, DKC1, DLAT, DLG3, DMRTB1, DNAJA1, DNAJB6, DNAJC11, DNAJC4, DNPH1, DPF2, DPH7, DPP4, DPRX, DRC4, DUSP1, DUSP5, DVL1, EAF1, ECH1, EEF1A1, EEF2, EEFSEC, EFHD2, EFTUD2, EGLN1, EIF2B4, EIF4A2, EIF5, EIPR1, ELMOD3, ELOF1, EMC3, EMC9, ENKD1, EPCAM, EPHB6, EPN2, ERCC3, ERICH1, ERLEC1, ERLIN2, ESRRA, EXO5, EXOSC5, EXOSC7, F8A1, FAAP100, FAAP20, FABP5, FADS3, FAH, FAM110A, FAM120B, FAM131A, FAM133B, FAM151A, FAM174B, FAM193A, FAM222B, FASN, FASTKD4, FASTKD5, FBLN1, FBXO34, FBXW11, FHIP1A, FIP1L1, FIS1, FKBP3, FKBP6, FKBP9, FLAD1, FNDC11, FOLR1, FOXH1, FOXO1, FOXRED1, FREY1, FTH1, FUCA1, FUOM, FUT4, FUT6, FZR1, G3BP2, GAA, GABRA5, GALK2, GALM, GALNT2, GCDH, GEMIN8, GET4, GGCX, GHITM, GJA1, GLB1L3, GLMP, GLRX2, GMIP, GNB1, GNB1L, GNMT, GON4L, GPD1L, GRAMD2A, GRAP, GRK6, GRN, GRSF1, GTF2E1, GTF3C4, GTSE1, GYS1, H2AC19, H2AC20, H2AC25, HAUS8, HDAC10, HDAC5, HDDC3, HDGF, HDLBP, HIKESHI, HILPDA, HINFP, HIRIP3, HMBS, HMGA1, HMGN1, HMGN2, HMOX2, HNRNPAB, HNRNPK, HPCAL1, HPDL, HPS4, HSPA5, HSPBP1, HSPE1, HYPK, ID1, ID3, IER3IP1, IFITM2, IGF2R, IGFLR1, IGHMBP2, IGSF21, IGSF3, IKBKG, IL11RA, IL1R2, IL6R, ILF2, IMPDH1, INA, INO80C, INTS5, IQSEC1, ISCA1, ISCA2, ISOC1, ISOC2, ISYNA1, ITM2C, ITPKC, JMJD4, JOSD2, JPH3, KANK3, KANSL2, KAT5, KAT7, KATNB1, KAZN, KDM6B, KHDC1, KHDC1L, KIAA1191, KIF20A, KITLG, KLF4, KLHDC4, KLHL42, KLRG2, KPNA2, KPNA6, KPTN, KRT8, LAIR2, LAMA1, LAMP1, LAMTOR1, LAPTM4B, LASP1, LCAT, LDAF1, LDHA, LDLRAP1, LETM1, LIG3, LLGL1, LPAR2, LRRC14, LSG1, LSM4, LTAP1, LYAR, LYN, LYPLA1, LYPLA2, LZTS2, LZTS3, MAD2L1, MADD, MAGEA4, MAGEB1, MANEAL, MAP3K14, MAPKAPK3, MAPT, MARCKS, MARK3, MAU2, MBD3, MBD4, MCM2, MCM3, MCM6, MCOLN1, MCRIP2, MCTS1, MED12, MED13, MED24, MEMO1, MEST, METAP1, METAP2, METTL21A, METTL26, MGAT1, MIEF2, MIEN1, MIF4GD, MIMS1, MIPEP, MKI67, MKNK1, MMGT1, MMP11, MMP15, MNT, MOB1A, MOGS, MORF4L1, MPHOSPH6, MPST, MPV17L, MRFAP1, MRI1, MRPL10, MRPL11, MRPL15, MRPL38, MRPL4, MRPL57, MRPS18A, MRPS2, MRPS21, MRPS26, MRPS28, MRPS34, MRS2, MRTFA, MSN, MT1E, MTERF3, MTFMT, MTG2, MTRR, MUTYH, MYBL2, MYL6B, MYRF, N4BP3, NAB2, NACC2, NAT10, NCAPD2, NCBP2, NCOA6, NDFIP2, NDST1, NDUFA6, NDUFAB1, NDUFB9, NDUFC2, NEK6, NELFE, NEU1, NFYC, NGEF, NHP2, NKRF, NLRP7, NMNAT1, NOA1, NOAZFP, NOB1, NOP56, NOTCH1, NPHP4, NSD3, NSG1, NSUN5, NT5M, NTHL1, NTMT1, NUDT14, NUDT15, NUDT22, NUDT5, NUFIP1, NUP85, NUP93, OCIAD1, OGFR, OLFM2, ORC5, OSBPL11, OST4, OXSR1, P4HB, PACSIN2, PAQR5, PCCB, PCED1B, PCMT1, PCMTD1, PCP4L1, PCSK4, PCYT2, PDHB, PDPK1, PDS5B, PDXK, PDXP, PELO, PEX16, PEX2, PFKL, PFN1, PGF, PGK1, PGM2L1, PGPEP1, PHB1, PHF23, PHYKPL, PI4K2A, PIAS3, PICK1, PIM1, PIM2, PIP5K1C, PISD, PKN1, PLA2G15, PLA2G6, PLCD1, PLCXD1, PLD2, PLD3, PLPP1, PLVAP, PMM1, PNKP, PNMA1, PNMA8A, POLDIP2, POLL, POP1, POP5, PPCS, PPDPF, PPP1CB, PPP1R13B, PPP4C, PPRC1, PPT1, PQBP1, PRAME, PRAMEF11, PRAMEF19, PRCP, PRDX2, PRELID1, PRKD2, PRRT2, PSMA1, PSMB3, PSMB6, PSMB7, PSMD14, PSMD8, PSMD9, PSME4, PTCD1, PTDSS1, PTMS, PTPMT1, PTPN14, PTPN18, PXMP4, PYCR1, PYGB, R3HDM4, RAB13, RAB14, RAB2A, RAB5A, RABGGTA, RAC1, RAD9A, RALA, RALY, RAP1B, RAPGEFL1, RBFOX2, RBM12, RBM15B, RBM4B, RBM5, RBM8A, RBPMS2, RCL1, RCN1, RCOR3, RELA, RHOA, RHOB, RIF1, RIOK3, RNF11, RNF2, RNF220, RNF34, RNF7, RNH1, RNPS1, RPL13, RPL13A, RPL19, RPL29, RPL3, RPL31, RPL35, RPL39, RPL41, RPL6, RPN1, RPP25L, RPS12, RPS20, RPS4X, RPS6KA1, RPS9, RPUSD3, RRBP1, RSBN1L, RUFY1, RUVBL1, RXRB, S100A6, SALL4, SCO2, SDE2, SDHAF2, SEC61A1, SEC62, SEC63, SELENOO, SEMA5B, SEPHS1, SEPTIN11, SERF1A, SERPING1, SERTAD1, SERTAD3, SFI1, SGSM3, SH2D3A, SH3BGRL2, SHISA5, SIAH1, SIKE1, SIRT3, SIVA1, SKIC2, SLC17A5, SLC18B1, SLC1A5, SLC25A11, SLC25A19, SLC25A29, SLC25A36, SLC25A39, SLC25A5, SLC25A6, SLC27A4, SLC33A2, SLC35B2, SLC35E4, SLC35F2, SLC35F5, SLC35F6, SLC38A12, SLC39A13, SLC41A3, SLC44A2, SLC68A1, SLC6A8, SLC6A9, SLCO2B1, SLTM, SMC3, SMIM1, SMIM15, SMIM3, SMPD2, SNAI1, SNRPG, SNX8, SOHLH2, SOX15, SPARC, SPEF1, SPHK1, SPINT2, SPTLC1, SPTSSA, SPTY2D1, SRD5A1, SRD5A3, SREBF1, SRI, SRPRA, SRSF11, SRXN1, SSR4, SSU72, ST13, ST14, ST3GAL1, STARD3NL, STARD7, STMP1, STOM, STRIP1, STRN4, STX3, STX7, STYX, SUMF1, SURF1, SURF4, SUV39H1, SWAP70, SYAP1, TAB1, TACO1, TADA2B, TAF1D, TAF6, TALDO1, TAX1BP3, TBC1D2, TBCB, TBL1XR1, TBL2, TBP, TBX20, TBX3, TCAP, TEN1, TENT5B, TESK2, TEX264, TFPT, TGFB3, THUMPD1, TIGD5, TIMM17B, TIMM23, TM2D1, TM9SF1, TMBIM1, TMC6, TMED1, TMED10, TMEM134, TMEM164, TMEM219, TMEM223, TMEM248, TMEM43, TMEM50B, TMEM53, TMEM63A, TMEM70, TMEM9B, TMSB10, TNFRSF1A, TNIP2, TNPO3, TOE1, TOMM40, TOMM70, TONSL, TOR2A, TP53I13, TPCN2, TPM4, TPX2, TRAK1, TRAPPC12, TRIB1, TRIB3, TRIM37, TRIM50, TRMT44, TSC22D4, TSLIG3C, TSPAN4, TSSK3, TST, TTC3, TUBB, TUBB2B, TXNDC5, TXNRD2, TYRO3, U2AF1, UBA1, UBAC2, UBAP1, UBB, UBE2C, UBE2E3, UBE2I, UBE2J2, UBIAD1, UBL4A, UBL5, UBL7, UCHL5, ULK2, UNC13B, UNK, UPP1, UQCR11, URGCP, UROD, USB1, USP22, USP28, VAV2, VIM, VPS11, VPS25, VTI1B, WASF2, WDR12, WDR25, WDR45, WDR46, WDR62, WDR77, WDR81, WDR82, WDR90, WRNIP1, WWC3, XKR8, XPO6, XRCC3, YDJC, YIF1A, ZBTB40, ZBTB8B, ZDHHC3, ZDHHC5, ZDHHC9, ZFAND2A, ZFAND3, ZFP57, ZFR, ZFYVE19, ZMIZ2, ZMYND8, ZNF134, ZNF205, ZNF207, ZNF524, ZNF574, ZNF581, ZNF669, ZNF691, ZNF787, ZNF8, ZNF830, ZNRD2, ZSCAN5A, ZYX
Column: supp_gr.233437.117_Supplemental_Table_S4.xlsx-Sheet1-Unnamed_2
Caption: Supplemental Material

Paper: PMC6169889 (part 1 of 2)
